Gene lists read by software from the paper's tables and supplementary files (Rummagene). Names were converted to human gene symbols, whatever the organism studied; row order is not kept.

Genes (266): A2M ABCD3 ABHD17B ABHD3 ACOX1 ADAM17 ADGRG1 AGGF1 AGRN AGT AHR ALS2CL AMD1 ANKRD11 ANXA3 APOC1 APOL2 APP AREG ARIH1 ARNT ARRB2 ASB1 ATF3 ATF7 ATXN7L3B AURKB AZGP1 B4GALT5 B4GAT1 BLVRA BRAT1 C18orf32 CCDC175 CCDC33 CCDC43 CCN1 CCN2 CCNB1 CCNT1 CDCA3 CDH6 CDKAL1 CDR2L CETN2 CGNL1 CHCHD2 CLPX COCH CPVL CREBBP CTHRC1 CTSA CTSB CTSC CUL7 CYCS DCAF8 DCDC2 DDA1 DGCR2 DLGAP5 DNAJB6 DNASE2 DNMT3B DPYS DSP DUSP1 ECE1 EPCAM EPHA2 EPHB4 ETF1 EXTL2 F11R FBLN1 FBN2 FBXO21 FGFR3 FIGNL1 FLRT2 FMC1 FN1 FRAS1 FRRS1 FTH1 FTL FURIN GATAD2B GBA1 GDF15 GJA1 GLYR1 GNPTG GOT1 GPAT4 GPC1 GPC6 H3-7 HELLS HES1 HMOX1 HNF4A HPN HPS1 IFNGR1 IFT20 IGF2R IL17RA INCENP IRF2BP2 ITGB4 KDM3A KIF23 KIF2C KIF4A KRT1 KRTCAP2 KYNU LAMA5 LAMB1 LAMC1 LAMP1 LGALS3BP LMBRD1 LOXL2 LRRC58 LSR LTBP1 LZTS3 MAFK MET MGRN1 MLF2 MORF4L1 MORF4L2 MPP2 MRPS11 MTCL2 MTDH MTX1 MYC MYORG NACC1 NAGA NCAPH2 NCBP2AS2 NDUFA6 NDUFB3 NEU1 NFU1 NIBAN1 NID1 NMD3 NME4 NOMO1 NOVA2 NQO2 NR2C2AP NR2F6 OBSL1 OLFM2 OR5AC2 P4HA2 PCDHB11 PELI1 PET100 PFDN2 PHLDA2 PHYH PIAS4 PITPNB PJA2 PLBD2 PLD3 PLOD1 PLOD2 PLXND1 POLR2A PPCS PRC1 PRNP PROM1 PSMB6 PTK7 PTP4A1 PYCR2 PYROXD1 R3HDM4 RABAC1 RBP4 RIMOC1 RIPK4 RNF181 RNF5 RPL15 RPL28 RPL36AL RPL4 RPL7 RPL7A RRM2 RTF2 SARS1 SDF4 SEC62 SEL1L3 SEMA3C SEMA4B SEMA7A SERPINA6 SERPINF1 SETD2 SIRAL1 SKP2 SLC1A5 SLC25A29 SLC38A2 SLC39A10 SLC4A7 SMARCA1 SMPD1 SMPDL3B SOX12 SPAG5 SPC24 SPINT1 SPIRE1 ST14 STARD7 STK11IP TCAF1 TCEA1 TCF25 TESC TFRC TGFBI TIMM8B TMEM70 TMUB2 TOP2A TOR4A TPX2 TRAF7 TRIM11 TRIM15 TRIM24 TSN TSR3 TTK TUBB2B TUBE1 TYMS TYRO3 TYSND1 UAP1 UHRF1 USP33 UTP23 VSIG10 VTN WARS1 WBP2 YME1L1 ZFAND5 ZFAND6
Column: 13027_2023_503_MOESM1_ESM.xlsx-Supplementary_Table_1-Unnamed_2
Caption: To gain a complete understanding of the effects of EPRS**1**  Supplementary Material 1

Paper: PMC10155449
